Source: Rummagene, which extracts columns of genes from supplementary tables. Genes are given as human symbols even where the study used another organism, and not in the table's order.

Genes (31): BID, CCL5, CISH, CNTN2, CREB1, CTLA4, FYN, GRB2, GZMB, IFI27, IFNG, IL15, IL2, IL2RA, IL2RB, KRAS, LCK, MAP2K7, MAP3K8, MBTPS1, MCL1, PDGFRB, PLCG1, PTPRC, SPHK1, STAT3, TBX21, TNF, TNFAIP3, TRADD, ZAP70
Column: v1.xml-Table_8-Node

Paper: PMC10542862
